Paper: PMC7307255
Source: Rummagene, which extracts columns of genes from supplementary tables. Genes are given as human symbols even where the study used another organism, and not in the table's order.

Column: CAC2-40-279-s002.xlsx-Supplementary_Table_S2-Unnamed_1
Caption: Supporting Information  Click here for additional data file
Genes (41): BCLAF1 CAVIN1 CBX4 CBX8 CEBPB CEBPZ CTTN EWSR1 GTF2F2 HMG20A HMGB2 HMGB3 JUNB KAT7 MORF4L1 NACA PA2G4 PHC2 PSIP1 PURA PURB RREB1 RUNX1 RUNX1T1 RUNX2 SAMD1 SCMH1 SF1 SMYD3 SNW1 SP3 TAF15 TAF7 TCF20 TFAM TFAP2C TOX4 TP53 WIZ ZNF346 ZNF787

Column: CAC2-40-279-s002.xlsx-Supplementary_Table_S3-Unnamed_2
Caption: Supporting Information  Click here for additional data file
Genes (28): BCL3 CHD1 CHD2 ELF1 ELK4 ETS1 FOXM1 GTF2B GTF2F1 KDM5B MAZ MXI1 MYC NFKB1 NFYB PHF8 PML POLR2A POU2F2 RBBP5 REST SIN3A STAT5A TAF1 TAF7 TBP TRIM28 YY1
